Source: Rummagene, which extracts columns of genes from supplementary tables. Genes are given as human symbols even where the study used another organism, and not in the table's order.

Genes (18): RPS21, RPS16, RPS25, RPS23, RPS18, RPS28, RPS5, PSMD1, RPS17, FAU, RPS24, RPS26, RPS20, RPS19, RPS13, RPS29, RPS27, RPS15
Column: 41598_2019_Article_38601.nxml--Sample_mg_g; 41598_2019_Article_38601.nxml--Sample
Caption: reports, UV spectra of six reference standards (Fig. 1B) and 3D chromatogram plot (Fig. **2**)  The evaluation results obtained from ALQFM of 30 batches of GE samples from three different manufacturersS LS1S2S3S4S5S6S7S8S9S10S11S12S13S14S15S16S17S18S19S20S21S22S23S24S25S26S27S28S29S30RFP

Paper: PMC6361909
